Source: Rummagene, which extracts columns of genes from supplementary tables. Genes are given as human symbols even where the study used another organism, and not in the table's order.

Genes (7): MRC1 IL7R CD9 ITGB1 CD4 PTPRC CD34
Column: NIHMS1961496-supplement-1.pdf-1-Unnamed_0

Paper: PMC10845122
